Paper: PMC10925697
Source: Rummagene, which extracts columns of genes from supplementary tables. Genes are given as human symbols even where the study used another organism, and not in the table's order.

Column: Table_1.XLSX-SupplementaryTable2-Gene_1; Table_1.XLSX-SupplementaryTable2-Gene_2
Genes (52): OPTN DCTN1 ANG ALS2 ATXN2 GLT8D1 VAPB CHMP2B ERBB4 VCP NEK1 HNRNPA2B1 GLE1 HTT TMEM106B MFSD8 TBK1 CHCHD10 TYROBP FIG4 MATR3 SMCR8 MOBP UBQLN2 SETX TREM2 SLC1A2 TAF15 DNAJC7 TARDBP TET2 MAPT SQSTM1 TIA1 CCNF KIF5A FUS NEFH ANXA11 PFN1 SIGMAR1 CTCF HNRNPA1 GRN UNC13A TBP SPG11 CTSF TUBA4A EWSR1 WDR41 SOD1
